Paper: PMC10511492
Source: Rummagene, which extracts columns of genes from supplementary tables. Genes are given as human symbols even where the study used another organism, and not in the table's order.

Column: mmc2.xlsx-pyroptosis-id
Caption: Supplementary Table 1. Information about genes related to different kinds of programmed cell death
Genes (337): ABL1 ACE2 ADORA1 ADORA2A ADORA2B ADORA3 AGER AIM2 AKT1 ALK ANO6 ANXA1 ANXA2 APAF1 APIP APOE APOL1 ASIC1 ATF6 ATG3 ATG7 BAK1 BAX BCL2 BECN1 BHLHE40 BHLHE41 BIRC2 BIRC3 BNIP3 BRCC3 BRD4 BSG BST2 BTK CAMP CAPN1 CARD8 CASP1 CASP3 CASP4 CASP5 CASP6 CASP8 CASP9 CD14 CD274 CDC37 CDK9 CEBPB CEP55 CGAS CHI3L1 CHMP1A CHMP2A CHMP2B CHMP3 CHMP4A CHMP4B CHMP4C CHMP6 CHMP7 CHRFAM7A CLEC5A CPTP CRTAC1 CSNK1A1 CTSG CTSV CXCL8 CYCS DDX3X DHX9 DNMT1 DNMT3A DNMT3B DPEP1 DPP8 DPP9 DRD2 DUOX1 E2F4 EED EEF2K EGFR ELANE ELAVL1 EPHA2 ERP44 EZH2 FADD FGF21 FMR1 FNDC4 FNDC5 FOXO3 FOXP3 FPR2 GBP1 GBP5 GJA1 GLMN GPER1 GSDMA GSDMB GSDMC GSDMD GSDME GSK3B GSTO1 GZMA GZMB H2AB1 H2AC14 H2AC18 H2AC19 H2AC20 H2AC4 H2AC6 H2AC7 H2AC8 H2AJ H2AX H2AZ1 H2AZ2 H2BC1 H2BC10 H2BC11 H2BC12 H2BC13 H2BC14 H2BC15 H2BC17 H2BC21 H2BC26 H2BC3 H2BC4 H2BC5 H2BC6 H2BC7 H2BC8 H2BC9 H3-3A H3-3B H3C1 H3C10 H3C11 H3C12 H3C13 H3C14 H3C15 H3C2 H3C3 H3C4 H3C6 H3C7 H3C8 H4C1 H4C11 H4C12 H4C13 H4C14 H4C15 H4C2 H4C3 H4C4 H4C5 H4C6 H4C8 H4C9 HDAC6 HMGB1 HSP90AA1 HSP90AB1 HTRA1 HUWE1 ICAM1 IFI16 IFIH1 IKBKE IKZF1 IL13 IL13RA2 IL18 IL18BP IL1A IL1B IL1RN IL27 IL32 IL36B IL36G IRAK3 IRF1 IRF2 IRF3 IRGM JUN KIF23 LOC102724334 LRPPRC LY96 LYST MALT1 MAP3K7 MAPK14 MDM2 MEFV MELK METTL14 METTL3 MKI67 MLKL MMP1 MPEG1 MRE11 MST1 MUC20 MYD88 NAIP NCR1 NDUFA13 NEDD4 NEK7 NFE2L2 NFKB1 NFS1 NINJ1 NLRC4 NLRP1 NLRP13 NLRP3 NLRP6 NLRP7 NLRP9 NLRX1 NOS1 NOS2 NR1H2 ORMDL3 OSM P2RX7 PAK2 PANX1 PARP1 PCSK9 PDCD6IP PECAM1 PGF PIF1 PKM PKN2 POLA1 POLA2 POP1 PPARG PRDM1 PRF1 PRIM1 PRIM2 PRKN PRMT5 PRTN3 PTEN PTGS2 PTPN11 PYCARD PYDC2 RAB5A RBBP4 RBBP7 RIPK1 RIPK3 RNF103-CHMP3 SCAF11 SDHB SEC22B SERPINB1 SESN2 SETD7 SEZ6L2 SIGLEC14 SIRT1 SLC16A4 SLC30A7 SMIM1 SNIP1 SQSTM1 STAT3 STING1 STK4 STXBP2 STXBP3 SUGT1 SUZ12 TCEA3 TET2 TFAM TFAP2A TLR2 TLR3 TLR8 TLR9 TNF TNFSF13B TP53 TP63 TRAF6 TREM1 TREM2 TRIM21 TRIM24 TRIM31 TRPM2 TSLP TUBB6 TXNIP UBE2D2 UBE2D3 UBR2 UCP1 USF2 USP24 USP47 USP8 UTS2 VCAM1 VDR VIM VPS28 VPS4B VTN YWHAE YWHAZ ZBP1 ZDHHC1 ZNF532

Column: mmc2.xlsx-parthanatos-id
Caption: Supplementary Table 1. Information about genes related to different kinds of programmed cell death
Genes (23): ADPRS AIFM1 AIMP2 CAST CUL4A DCAF10 DDB1 DIABLO ESR1 ESR2 FEN1 GPX4 MAPK8 MCL1 NAMPT OTUD1 PARP1 PTEN RAB33A RIPK1 RNF146 SQSTM1 TOMM20

Column: mmc2.xlsx-necrosis-id
Caption: Supplementary Table 1. Information about genes related to different kinds of programmed cell death
Genes (458): ACAN ACE ACE2 ACP5 ACTA1 ACTA2 ADA2 ADAM10 ADAM17 ADAMTS2 ADAMTSL2 ADAR ADIPOQ AFP AGER AKT1 ALB ALOX5 ANGPT1 ANXA5 APOA1 APOB APOE APOH APOL1 ARSB B2M BAG4 BAK1 BAX BCL2 BCL2L1 BGLAP BGN BID BIRC2 BIRC3 BIRC5 BMP2 BMP6 BMP7 BPI BRAF C1QTNF1 C1QTNF2 C1QTNF3 C1QTNF4 C1QTNF5 C1QTNF6 C1QTNF7 C1QTNF8 C1QTNF9 C1QTNF9B C4A CALCA CASP1 CASP10 CASP2 CASP3 CASP4 CASP5 CASP7 CASP8 CASP9 CAT CBS CCL11 CCL2 CCL20 CCL3 CCL4 CCL5 CCR1 CCR6 CD14 CD27 CD36 CD4 CD40 CD40LG CD70 CD8A CDH23 CDKN2A CDKN3 CFLAR CHUK COL1A1 COL1A2 COL2A1 COL3A1 COL5A1 COL5A2 COMP CPT2 CREB1 CREBBP CRP CSF1 CSF2 CSF3 CST3 CTC1 CTLA4 CTNNB1 CTSK CXCL10 CXCL8 CXCR3 CYCS CYLD DKC1 DNM1L DSPP DVL3 EDA EDA2R EDAR EDN1 EGF EGFR EGR1 ELANE ELN ELP1 ENG EP300 EPO ERAP1 ESR1 EXT1 F10 F2 F3 F5 FABP1 FADD FAS FASLG FBN1 FBN2 FCGR2A FCGR3A FGF2 FGFR1 FLNA FLNC FN1 FOS FOXE3 GAPDH GATA4 GBA1 GHRL GNPTAB GPT GSDME GZMB HAVCR1 HBB HEY2 HGF HIF1A HLA-A HLA-B HLA-C HLA-DQB1 HLA-DRB1 HMGB1 HMOX1 HP HSP90AA1 HSPA1A IBSP ICAM1 IFNA1 IFNA2 IFNB1 IFNG IFNGR1 IGF1 IGFBP3 IKBKB IKBKG IKZF1 IL10 IL11 IL12A IL12B IL13 IL15 IL17A IL18 IL18R1 IL1A IL1B IL1R1 IL1RAPL2 IL1RN IL2 IL23R IL2RA IL2RB IL3 IL32 IL33 IL4 IL4I1 IL5 IL6 IL6R IL6ST IL7 INS INSR IRAK1 IRF1 IRF3 IRS1 ITGAM ITGB2 ITGB3 JAG1 JAK2 JUN KITLG KRAS KRT18 LBP LCN2 LEP LIF LITAF LOX LPL LTA LTB LTBR MAP3K1 MAP3K14 MAP3K5 MAP3K7 MAPK1 MAPK14 MAPK3 MAPK8 MAPKAPK2 MAT2A MATN3 MB MBL2 MECOM MED12 MEFV MET MFAP5 MIF MLKL MMP1 MMP12 MMP13 MMP14 MMP2 MMP3 MMP8 MMP9 MPO MT-ATP6 MT-CO1 MT-ND6 MTHFR MYC MYD88 MYH11 MYLK NAGLU NDE1 NEK9 NFE2L2 NFKB1 NFKBIA NGFR NHP2 NLRP3 NOD2 NOP10 NOS2 NOS3 NOTCH1 NPM1 NPPA NR3C1 NTRK1 NUP62 OGA OLR1 OPTN OTULIN PARN PARP1 PECAM1 PIK3C2A PIK3CA PIK3CG PLA2G4A PLOD1 POLG POLG2 POMC PPARA PPARG PRF1 PRKG1 PRKN PRL PROC PROS1 PSMD2 PSTPIP1 PTGS1 PTGS2 PTH PTPN11 PTPRC PTX3 RANBP2 RB1 RELA RELT REN RETN RIGI RIPK1 RIPK3 ROBO4 RTEL1 RUNX2 RYR1 SAMHD1 SCARB2 SELE SELL SELP SERPINA1 SERPINC1 SERPINE1 SGCA SH2D1A SIL1 SLC17A5 SLC22A12 SLC25A19 SLC2A1 SLC2A10 SMAD2 SMAD3 SMAD4 SMAD6 SMPD1 SOD1 SOD2 SP1 SPP1 SRC SRFBP1 STAC3 STAT1 STAT3 STAT4 STEAP4 STING1 TANK TERT TGFA TGFB1 TGFB2 TGFB3 TGFBR1 TGFBR2 THBD THBS1 THSD4 TICAM1 TIMP1 TIMP3 TINF2 TIPE1 TIPE2 TIPE3 TLR2 TLR3 TLR4 TLR9 TNF TNFAIP1 TNFAIP2 TNFAIP3 TNFAIP6 TNFAIP8 TNFRSF10A TNFRSF10B TNFRSF10C TNFRSF10D TNFRSF11A TNFRSF11B TNFRSF12A TNFRSF13B TNFRSF13C TNFRSF14 TNFRSF17 TNFRSF18 TNFRSF19 TNFRSF1A TNFRSF1B TNFRSF21 TNFRSF25 TNFRSF4 TNFRSF6B TNFRSF8 TNFRSF9 TNFSF10 TNFSF11 TNFSF12 TNFSF12-TNFSF13 TNFSF13 TNFSF13B TNFSF14 TNFSF15 TNFSF18 TNFSF4 TNFSF8 TNFSF9 TONSL TP53 TRADD TRAF1 TRAF2 TRAF3 TRAF4 TRAF5 TRAF6 TRAP1 TREX1 TRPS1 TRPV4 TYK2 TYMS UBC UMOD USB1 VCAM1 VDR VEGFA VWF WNT5A WRAP53 XIAP ZFP36

Column: mmc2.xlsx-necrosis_like_morphology-id
Caption: Supplementary Table 1. Information about genes related to different kinds of programmed cell death
Genes (73): ABL1 AIFM1 AKT1 ANXA5 ATG3 ATG4B AURKA BAX BCL2 BCL2L1 BECN1 BNIP3 CAPN1 CASP1 CASP2 CASP3 CASP8 CASP9 CAT CYCS DIABLO ENDOG ENO1 FAS FASLG FGF14 FOXP3 GAPDH GP6 GSS HIF1A HMGB1 HSPA5 HTRA2 IAPP IFNG IL2RA KRT20 KRT5 LETM1 MAP1LC3A MBL2 MYC MYO10 NFKB1 NLRP3 NRIP1 PAFAH1B1 PARP1 PDLIM1 PEPD PGR PLA2G7 PRKAA1 RAC1 RIPK1 RPAIN SLC2A1 SP1 TKT TNFRSF10A TNFRSF10B TNFRSF12A TNFRSF1A TNFRSF6B TNFSF10 TNFSF12 TNFSF15 TP53 TYMS USF3 VIM XBP1

Column: mmc2.xlsx-necroptosis-id
Caption: Supplementary Table 1. Information about genes related to different kinds of programmed cell death
Genes (489): ACHE ACTB ACTC1 ACVR1B ADAMTSL4 AFG3L2 AFP AGFG1 AGO2 AHR AHSG AIFM1 AIFM2 AIM2 ANXA1 AP2B1 AP2S1 APC ARHGEF2 ASIC1 ATAD3A ATF4 ATG5 ATP2A1 AURKA AURKC AVEN AXL BAG2 BANF1 BAP1 BAX BBC3 BCL2 BCL2L1 BCLAF1 BDNF BECN1 BID BIRC2 BIRC3 BMI1 BNIP3 BRAF BRD4 BUB1B C20orf204 C5 C6 C7 C9 CAD CADM1 CALM1 CALM2 CALM3 CALU CAPZA1 CASP1 CASP10 CASP2 CASP6 CASP8 CBL CCL2 CCNT1 CCT3 CCT5 CCT6A CCT8 CD274 CD40LG CD74 CDC37 CDC7 CDK9 CDKN2A CEP170 CERK CFLAR CHL1 CHMP1A CHMP4B CHUK CLEC7A CLINT1 CLTC CNBP COPA COPB2 COPS2 COXFA4 CPSF3 CPSF6 CTSB CTSD CTSH CTSL CTSS CUL4A CXCL1 CXCL5 CYLD CYP3A4 DAPK1 DDX17 DDX3X DDX5 DIABLO DIRAS3 DNAJA1 DNAJA2 DNM1L DPEP1 DRD2 DSTYK DYNLL1 EEF1A1 EEF2 EGFR EGR1 EIF2A EIF2AK3 EIF4B EIF4EBP1 ELAVL1 EMD EPAS1 ESR2 EZH2 FADD FAP FAS FASLG FASN FIP1L1 FKBP1A FLII FLNC FLOT1 FLOT2 FLT3 FMR1 FNDC4 FNDC5 FPR1 FUS G6PD GBE1 GJA1 GJB1 GNLY GOSR1 GPX4 GSDMD GSK3A GSK3B GSN H1-5 HGF HIF1A HMGB1 HMOX1 HNRNPA1 HNRNPA2B1 HNRNPF HNRNPH1 HNRNPH3 HNRNPL HNRNPM HNRNPU HOOK1 HPRT1 HSP90AA1 HSP90AB1 HSPA1A HSPA1B HSPA4 HSPA5 HSPA8 HSPA9 HSPD1 HTRA2 ID1 IDH1 IDH2 IDO1 IFNB1 IFNG IGF2BP1 IGF2BP3 IKBKB IKBKE IKBKG IL1A IL24 IL37 IL4 IPMK IQSEC1 IRAK1 IRF3 ITPK1 IVNS1ABP JAK1 KHDRBS1 KIAA1191 KIF11 KL KLF6 KLHDC10 KRT1 KRT10 KRT14 KRT16 KRT18 KRT19 KRT2 KRT5 KRT6A KRT7 KRT8 KRT86 KRT9 LAMP2 LARP1 LEF1 LGALS1 LGALS3 LITAF LRP1 LRRFIP2 LTBP1 MAP1B MAP1LC3A MAP3K7 MAPK1 MAPK14 MAPK3 MAPK8 MAPKAPK2 MEFV MERTK METTL3 MIB2 MIF MKRN1 MLKL MMP13 MPP1 MPRIP MRPS12 MTOR MVP MYC MYH14 MYH9 MYL6 MYO1C MYO5A MYO6 NAT2 NFAT5 NFE2L2 NFKB1 NFKBIA NFS1 NGFR NLRP3 NOD2 NOX4 NPM1 NQO1 NRIP1 NSUN2 NUCLEOLIN NUP214 OGT OPTN OTULIN PABPC1 PABPN1 PADI4 PAK1 PANX1 PARK7 PARP1 PAWR PCBP1 PCM1 PDCD6IP PDIA4 PDLIM7 PELI1 PFKL PGAM5 PGLYRP1 PIKFYVE PINK1 PITPNA PKM PKP2 PLEC PLK1 PNKD PPM1B PPP1CB PPP1R3G PRDX1 PRKAA1 PRKAA2 PRKN PRPF8 PRPS1 PRSS1 PSMA3 PSMC4 PTEN PTGES3 PTPN6 PYCARD PYGM RALBP1 RANBP2 RARG RB1 RBCK1 RBMX RCN1 RELA RIGI RIOK1 RIPK1 RIPK2 RIPK3 RNF31 RNGTT RPL10A RPL11 RPL12 RPL13 RPL13A RPL15 RPL22 RPL23A RPL26 RPL27 RPL3 RPL35 RPL4 RPL5 RPL7 RPL7A RPL9 RPLP2 RPS10 RPS12 RPS13 RPS14 RPS16 RPS17 RPS19 RPS20 RPS23 RPS24 RPS26 RPS27 RPS29 RPS3 RPS6 S100A10 S100A4 S100A6 SERTAD1 SF1 SFPQ SFTPA1 SGK1 SHARPIN SIRT2 SIRT3 SIRT5 SIRT6 SKP2 SLC16A1 SLC25A1 SLC25A10 SLC25A13 SLC25A37 SLC25A5 SLC25A6 SLC30A9 SLC39A7 SMN1 SMN2 SNCA SNRPE SOAT1 SOX17 SP1 SPATA2 SQSTM1 SRC SRSF1 SSBP1 STAT3 STING1 STK38 STUB1 SVIL SYNCRIP TAB1 TAB2 TAB3 TANK TARDBP TBK1 TCOF1 TCP1 TET2 TGFBR1 TICAM1 TIMM50 TLR3 TLR4 TNF TNFAIP3 TNFRSF10A TNFRSF10B TNFRSF1A TNFRSF1B TNFRSF21 TNFRSF25 TNFRSF8 TNFSF10 TNFSF12 TNIP1 TNIP2 TNIP3 TNNT2 TP53 TP53I3 TP63 TPM1 TPM2 TPM3 TRADD TRAF2 TRAF3 TRAF5 TRAF6 TRIM24 TRIM28 TRPC6 TRPM7 TSC2 TUBA1B TUBA1C TUBA4A TUBB4A TUBB4B TUBB6 TUFM TXN TYRO3 UBC UBE2D3 UBE2L3 UBR2 UCHL1 UGDH UHRF1 ULK1 USP22 UVRAG VCP VDAC2 VIL1 VIM XBP1 XIAP XRCC1 XRCC5 XRCC6 XRN2 YWHAE YWHAG ZBP1 ZNF7

Column: mmc2.xlsx-lysosome_dependent_cell_death-id
Caption: Supplementary Table 1. Information about genes related to different kinds of programmed cell death
Genes (192): ABL1 ABL2 ACP2 AGFG1 AHR AKT1 ANXA2 APOD AQP2 ARL8B ARSA ATG13 ATG4A ATG5 ATM ATP13A2 BACE2 BCL2L11 BECN1 C9orf72 CACYBP CALCOCO2 CAPN1 CBL CBLB CBLL1 CD1D CD274 CD36 CD86 CDK4 CDK6 CFLAR CHEK1 CLCN7 CLDN5 CSNK1A1 CSNK1E CTNND1 CTSB CTSD CTSK CTSL CTSV CUL1 DACT1 DAPK1 DDR1 EGF EGFR EI24 FLT1 FOXO3 FYCO1 GAA GABARAP GABARAPL1 GABARAPL2 GABRA1 GBA1 GDF15 GPSM1 GSK3B HCK HDAC6 HGS HIF1A HMGB1 HSPA5 HSPA8 IAPP ICAM1 IFNAR1 IFNGR1 IGF1R IKBKB IL1B IL1R1 IL6 IL6ST ILKAP IRAK1 IRF3 ITGA5 JAK2 KCNB1 KDM7A LAMP1 LAMP2 LAMTOR5 LGALS8 MAEL MAP1LC3A MAP1LC3B MAP1LC3C MAP3K7 MAPK14 MCL1 MCOLN1 MCOLN2 MCOLN3 MITF MREG MSTN MTOR NCOA4 NEDD4 NLRP3 NLRP6 NOTCH3 NUMB PARK7 PARP1 PDCD1 PDE1C PEBP1 PHLPP1 PKLR PKM PLEKHM1 PPARG PPIA PRKAA1 PROM1 PTGS2 PTPN11 RAB21 RAB5A RAB7A RB1CC1 RIPK1 RIPK3 RNF41 ROBO3 ROR2 RPS27A RPS6KA3 RPTOR SBF2 SCFD1 SEC22B SERPINB3 SHC1 SHFL SIGLEC15 SIRT1 SLC1A5 SLC2A12 SMCR8 SMPD1 SNAP23 SQSTM1 SRC STK11 STK4 STUB1 STX5 STX6 TAB2 TAB3 TFEB TGFBR2 TIFAB TNF TNK2 TP53 TRAF2 TRAF6 TRIM28 TSC1 TSC2 UBB UBC UBE2D1 UBE2D2 UBE2D3 UBE2E1 ULK1 ULK2 VAMP7 VAMP8 VCP VHL VPS11 VPS16 VPS18 VPS33A VPS41 VPS4B VTN XRCC5 YAP1

Column: mmc2.xlsx-intrinsic_apoptosis-id
Caption: Supplementary Table 1. Information about genes related to different kinds of programmed cell death
Genes (492): AATF ABCB1 ABCC1 ABL1 ACHE ACIN1 ACTA2 ACTC1 ACTN2 ACVR1 ADA AEN AIFM1 AKT1 AKT2 AKT3 ALB ALOX5 ANXA5 APAF1 API5 APP AR AREL1 ATF2 ATG5 ATM ATP1A1 ATR ATRAID AVEN BAD BAG1 BAG3 BAG6 BAK1 BAX BBC3 BCAP31 BCL10 BCL2 BCL2A1 BCL2L1 BCL2L10 BCL2L11 BCL2L13 BCL2L14 BCL2L2 BCL6 BCR BDNF BECN1 BFAR BID BIK BIRC2 BIRC3 BIRC5 BIRC6 BIRC7 BMF BMP4 BMP6 BNIP3 BNIP3L BOK BRAF BRCA1 BRCA2 C1QBP CAAP1 CADM3 CAPN2 CARD16 CARD8 CASP1 CASP10 CASP14 CASP2 CASP3 CASP4 CASP5 CASP6 CASP7 CASP8 CASP8AP2 CASP9 CAST CAT CAV1 CAV3 CBL CBLIF CCAR1 CCAR2 CCL2 CCNA2 CCNB1 CCND1 CD27 CD274 CD4 CD40 CD40LG CD69 CDC25C CDH1 CDK1 CDK11B CDK2 CDK4 CDK5 CDK6 CDKN1A CDKN1B CDKN2A CDKN3 CFLAR CHEK1 CHEK2 CHUK CIAPIN1 CLU CRADD CREB1 CREBBP CSE1L CSF2 CSNK2A1 CSNK2A2 CTLA4 CTNNB1 CTSB CTSD CUBN CXCL12 CXCL8 CXCR4 CYCS DAPK1 DAPK2 DAPK3 DAXX DDIAS DDIT3 DES DFFA DFFB DIABLO DMD DNM1L DSG2 DSP DYNLL1 DYSF E2F1 ECSCR EGF EGFR EIF2AK2 EIF5A ELAPOR1 ENDOG EP300 EPO ERBB2 ERBB3 ERN1 ESR1 ESR2 EZH2 F10 F11 F2 F3 F5 F8 F9 FADD FAF1 FAS FASLG FASN FGF2 FGFR1 FGFR2 FGFR3 FHIT FLNC FLT3 FOS FOXO1 FOXO3 FOXP3 FUT2 GAPDH GDAP1 GDF15 GDNF GJA1 GORASP1 GSDMD GSDME GSK3B GSN GZMB H2AX HDAC1 HDAC9 HGF HIF1A HINT1 HIPK2 HMGB1 HMOX1 HRAS HRK HSP90AA1 HSP90AB1 HSPA1A HSPA4 HSPA5 HSPB1 HSPD1 HTRA2 ICAM1 IER3 IER3IP1 IFI27 IFNA1 IFNG IGF1 IGF1R IGFBP3 IKBKB IKBKG IL10 IL13 IL15 IL1B IL2 IL24 IL2RA IL3 IL4 IL5 IL6 INS IRF1 IRF3 IRS1 ITPR1 JAG1 JAK1 JAK2 JAK3 JUN JUP KAT5 KDR KIT KLHL9 KRAS KRT18 LAMP2 LCK LDB3 LGALS1 LGALS3 LIM2 LMNA LMNB1 LRP2 MADD MAP2K1 MAP2K4 MAP3K1 MAP3K5 MAP3K7 MAPK1 MAPK10 MAPK11 MAPK14 MAPK3 MAPK8 MAPK8IP1 MAPK9 MAPT MCL1 MDM2 MDM4 MEF2A MET MFN2 MIP MKI67 MLH1 MMP2 MMP9 MOAP1 MPZ MT-CYB MTOR MYBPC3 MYC MYH6 MYH7 MYL3 NAIP NDRG1 NFE2L2 NFKB1 NFKBIA NGF NGFR NKX2-5 NLRP1 NOL3 NOS2 NOS3 NOTCH1 NPM1 NQO1 NR3C1 NR4A1 NRAS NTRK1 NUPR1 OPA1 OPTN PAK2 PARP1 PAWR PCNA PCSK9 PDCD1 PDCD10 PDCD4 PDCD5 PDCD6 PDCD6IP PEA15 PERP PIDD1 PIK3CA PIK3CG PIK3R1 PIM1 PKP2 PLEKHF1 PLK1 PMAIP1 PML PPARG PPIA PPM1D PPP1R13B PPP1R13L PPP1R15A PRF1 PRKCA PRKCB PRKCD PRKCE PRKCI PRKD1 PRKN PRPF8 PSEN1 PTEN PTGS2 PTK2 PTPA PTPMT1 PTPN11 PTPN13 PYCARD RAC1 RAF1 RARA RASGRP1 RB1 RELA RET RIPK1 RIPK2 RIPK3 RNASEL RNF7 RPS3 RPS6KB1 S100A9 SCN5A SEPTIN4 SFN SH3KBP1 SHC1 SIRT1 SIVA1 SLC25A4 SMPD1 SNCA SOCS3 SOD1 SOD2 SOS1 SP1 SPHK1 SPP1 SQSTM1 SRC SREBF1 STAT1 STAT3 STAT5A STIM1 STK11 STK17B STK24 STK3 STK4 STYXL1 SUMO1 SYVN1 TAF6 TAFAZZIN TCN1 TCN2 TERT TET2 TGFB1 TGM2 TIA1 TIMP1 TLR2 TLR3 TLR4 TMBIM6 TMEM43 TNF TNFAIP3 TNFRSF10A TNFRSF10B TNFRSF10C TNFRSF10D TNFRSF11B TNFRSF12A TNFRSF1A TNFRSF1B TNFRSF21 TNFRSF25 TNFSF10 TNFSF11 TNFSF12 TNFSF13B TNNI3 TNNT2 TOP1 TP53 TP53AIP1 TP53BP2 TP63 TP73 TPM1 TRADD TRAF1 TRAF2 TRAF3 TRAF6 TRIAP1 TSC2 TTN TXN UACA VCP VDAC1 VEGFA VHL VIM VWF WWOX XAF1 XBP1 XIAP YAP1 YWHAB YWHAE YWHAG YWHAH YWHAQ YWHAZ YY1

Column: mmc2.xlsx-immunogenic_cell_death-id
Caption: Supplementary Table 1. Information about genes related to different kinds of programmed cell death
Genes (494): ABCB1 ABCC1 ABCG2 ABL1 ACE ADA ADAM10 AFP AGER AHR AKT1 ALB ALCAM ALK ALPP ANK2 ANPEP ANTXR2 ANXA1 ANXA2 ANXA5 APC APOB APP AREG ARID1A ATM ATR ATRX AURKA B2M BAD BAK1 BAP1 BAX BCAP31 BCL2 BCL2L1 BCL6 BCR BECN1 BGLAP BID BIRC2 BIRC3 BIRC5 BMI1 BMP2 BMP4 BMP6 BRAF BRCA1 BRCA2 BRD4 BSG BTK C11orf65 C3 CA9 CACNA1A CALCA CALM1 CALM2 CALM3 CALR CASP1 CASP3 CASP6 CASP7 CASP8 CASP9 CAT CAV1 CCL2 CCL3 CCL5 CCND1 CCND2 CCR5 CCR6 CCR7 CD14 CD19 CD2 CD209 CD22 CD247 CD27 CD274 CD28 CD33 CD34 CD36 CD38 CD3E CD4 CD40 CD40LG CD44 CD46 CD47 CD55 CD59 CD68 CD69 CD70 CD79A CD79B CD80 CD81 CD86 CD8A CD99 CDH1 CDK1 CDK4 CDK6 CDKN1A CDKN2A CDKN3 CEACAM1 CEACAM3 CEACAM5 CEACAM6 CEP85L CFLAR CHAT CHGA CIITA CLU COL2A1 CP CR1 CR2 CREB1 CREBBP CSF1 CSF1R CSF2 CSF3 CTLA4 CTNNA1 CTNNB1 CTSD CXADR CXCL10 CXCL12 CXCL8 CXCR3 CXCR4 CYCS CYP1A1 CYP2A6 DDX3X DNMT3A DPP4 DSE E2F1 EGF EGFR EGR1 EIF2AK3 ELANE ELN ENG ENO2 EPAS1 EPCAM EPHA2 EPO ERBB2 ERBB3 ERBB4 ETS1 F2 F3 F5 FANCD2 FAS FASLG FBXW7 FCGR2B FCGR3A FGF1 FGF2 FGFR1 FGFR2 FGFR3 FGFR4 FH FHIT FLT3 FN1 FOS FOXP3 FUS FYN G6PD GAPDH GATA2 GATA4 GBA1 GFAP GLB1 GNAS GPC3 GRN GRP GSK3B GZMB H2AX HAVCR2 HBG1 HDAC9 HFE HGF HIF1A HLA-A HLA-B HLA-C HLA-DPB1 HLA-DQB1 HLA-DRB1 HLA-G HMGB1 HMOX1 HRAS HSP90AA1 HSPA4 HSPA5 HSPA8 HSPB1 HSPD1 HSPG2 ICAM1 ICOS ICOSLG IDH1 IDO1 IFNA1 IFNB1 IFNG IGF1 IGF1R IGH IL10 IL11 IL12B IL13 IL15 IL17A IL18 IL1A IL1B IL2 IL21 IL2RA IL2RB IL3 IL4 IL4R IL5 IL6 IL6ST IL7 ING1 INS IRF1 IRF4 ITGA2 ITGA2B ITGA4 ITGA6 ITGAL ITGAM ITGAV ITGB1 ITGB2 ITGB3 ITGB4 JAK1 JAK2 JUN KCNH2 KDR KIR2DL1 KIR2DL3 KIT KITLG KLF4 KLRK1 KRAS KRT19 KRT8 LEP LEPR LGALS1 LHCGR LIG4 LMNA LTA MAP2 MAPK1 MAPK14 MAPK3 MAPK8 MAPT MBP MCL1 MDM2 MIF MITF MKI67 MLH1 MME MMP1 MMP14 MMP2 MMP3 MMP9 MPL MPO MS4A1 MSH6 MSN MTOR MUC1 MUC4 MYC MYCN MYD88 MYH9 MYL2 MYLK NANOG NCAM1 NECTIN1 NEDD9 NES NEUROD1 NFATC1 NFATC2 NFE2L2 NFKB1 NFKBIA NGF NGFR NLRP3 NOS2 NOTCH2 NPM1 NR3C1 NRAS NRG1 NT5E NTRK1 NTRK2 NTRK3 NUMA1 P2RX7 PARD3 PARK7 PARP1 PCNA PDCD1 PDCD1LG2 PDGFB PDGFRA PDPN PDX1 PIK3CA PIK3R1 PLA2G6 PLAT PLAU PLAUR PMS2 PNP POLE POU5F1 PPARG PRF1 PRKCA PRKCB PRKDC PROM1 PSAP PSCA PTCH1 PTEN PTGS2 PTHLH PTPN11 PTPN22 PVR RAC1 RB1 RELA RET RHD RIPK1 RIPK3 ROS1 RPS27A S100B SCN4A SCN5A SELE SELL SELP SEMA3A SERPINA3 SERPINE1 SHC1 SLC4A1 SMARCA4 SMN1 SNCA SOD1 SOD2 SOX2 SOX9 SP1 SPP1 SRC SST STAT1 STAT3 STAT5A STK11 SYK TBK1 TCL1A TERT TET2 TF TFRC TGFA TGFB1 TGFB2 TGFBR2 TGM2 TH THBD THBS1 THPO THY1 TIMP1 TJP1 TLR2 TLR3 TLR4 TLR7 TLX1 TNF TNFRSF10A TNFRSF10B TNFRSF10C TNFRSF10D TNFRSF11A TNFRSF1A TNFRSF1B TNFRSF8 TNFSF10 TNFSF11 TNFSF13B TOP2A TP53 TP63 TP73 TRA TRAF6 TRB TRD TRG TSC1 TSC2 TTN TTR TXN TYR VCAM1 VCP VDR VEGFA VHL VIM VIP VTCN1 VWF WT1 XIAP XRCC5 XRCC6

Column: mmc2.xlsx-ferroptosis-id
Caption: Supplementary Table 1. Information about genes related to different kinds of programmed cell death
Genes (255): ABCC1 ACADSB ACO1 ACOT1 ACSL3 ACVR1B AEBP2 AGPS ALB ALDH3A2 ALOX12B ALOX15B ALOXE3 AMN ANGPTL7 ANO6 AQP3 AQP5 AQP8 ARRDC3 ASNS ATF2 ATG13 ATG16L1 ATG3 ATG4D ATG7 ATM ATP6V1G2 AURKA BACH1 BCAT2 BID BMAL1 BNIP3 BRD2 BRD3 BRDT BRPF1 CA9 CAPG CARS1 CAV1 CD44 CD82 CDCA3 CDH1 CDKN2A CDO1 CEBPG CHMP5 CHMP6 CHP1 CISD1 CISD2 CS CXCL2 CYB5R1 CYBB CYP4F8 DAZAP1 DCAF7 DDIT3 DDIT4 DECR1 DNAJB6 DPP4 DRD4 DRD5 DUOX1 DUOX2 DUSP1 EGFR EGLN2 EIF2AK4 ELOVL5 EMC2 ENPP2 EPAS1 FADS1 FADS2 FANCD2 FAR1 FBXW7 FH FLT3 FNDC5 FXN FZD7 G6PD GABARAPL1 GABARAPL2 GABPB1 GCH1 GDF15 GPAT4 GPT2 GPX2 GRIA3 GSK3B HAMP HAVCR1 HBA1 HCAR1 HELLS HERPUD1 HIC1 HILPDA HNF4A HRAS HSD17B11 IDH1 IFNG IL1B IL33 INTS2 ISCU JDP2 JUN KLHL24 KRAS LAMP2 LCE2C LIG3 LONP1 LPIN1 LRRFIP1 LURAP1L LYRM1 MAFG MAP1LC3A MAP3K11 MAP3K5 MAPK8 MAPK9 MIOX MLLT1 MMD MMP13 MT1G MT3 MTCH1 MTDH MTOR MUC1 MYB NCF2 NEDD4L NF2 NFS1 NGB NNMT NOS2 NOX1 NOX3 NOX5 NQO1 NR1D1 NR1D2 NR4A1 NRAS NT5DC2 OSBPL9 OTUB1 OXSR1 P4HB PANX1 PARK7 PCK2 PEBP1 PEX10 PEX12 PEX2 PEX3 PEX6 PGD PHF21A PHKG2 PIR PLA2G6 PLIN2 PLIN4 PML POM121L12 POR PRDX1 PRDX6 PRKAA1 PRKAA2 PROM2 PSAT1 PTEN PTGS2 RB1 RELA RGS4 RIPK1 RPTOR SAT1 SCP2 SELENOI SELENOS SETD1B SIRT3 SLC16A1 SLC1A4 SLC2A1 SLC2A12 SLC2A14 SLC2A3 SLC2A6 SLC2A8 SLC39A14 SLC7A5 SMAD7 SNX4 SOCS1 SP1 SRC SREBF1 SREBF2 SRXN1 STEAP3 STK11 STMN1 SUV39H1 TBK1 TFAP2C TFR2 TGFBR1 TIMM9 TLR4 TMBIM4 TNFAIP3 TP63 TRIB3 TSC22D3 TTPA TUBE1 TXNIP TXNRD1 UBC ULK1 ULK2 USP7 VEGFA VLDLR WIPI1 WIPI2 XBP1 YWHAE YY1AP1 ZFP36 ZFP69B ZNF419

Column: mmc2.xlsx-extrinsic_apoptosis-id
Caption: Supplementary Table 1. Information about genes related to different kinds of programmed cell death
Genes (488): ABCB1 ABCC1 ABL1 ACE ACHE ACIN1 AGER AIFM1 AKT1 ALB ALOX5 ANXA1 ANXA5 APAF1 APEX1 APP AR ARFGEF2 ATG14 ATG5 ATM ATR AVEN BAD BAG3 BAG6 BAK1 BAX BBC3 BCAP31 BCL10 BCL2 BCL2A1 BCL2L1 BCL2L10 BCL2L11 BCL2L12 BCL2L14 BCL2L15 BCL2L2 BCL2L2-PABPN1 BDNF BECN1 BEX3 BFAR BID BIK BIRC2 BIRC3 BIRC5 BIRC6 BIRC7 BMP2 BMP4 BMP6 BNIP3 BOK BRAF BRCA1 C1QBP CAPN1 CASP1 CASP10 CASP12 CASP14 CASP2 CASP3 CASP4 CASP5 CASP6 CASP7 CASP8 CASP8AP2 CASP9 CAT CAV1 CBL CCAR1 CCL2 CCL3 CCL5 CCNA2 CCNB1 CCND1 CCND3 CCR5 CCR6 CD27 CD274 CD36 CD4 CD40 CD40LG CD69 CD80 CD8A CDC25C CDH1 CDK1 CDK2 CDK4 CDK5 CDK6 CDKN1A CDKN1B CDKN2A CFLAR CHEK1 CHEK2 CHUK CLU CRADD CREB1 CREBBP CRP CSF2 CSF3 CTLA4 CTNNB1 CXCL12 CXCL2 CXCL5 CXCL8 CXCR3 CXCR4 CYCS CYLD DAB2IP DAPK1 DAPK2 DAPK3 DAXX DDIT3 DDX3X DEDD DEDD2 DFFA DFFB DIABLO DNAJA3 DNASE1L3 DNM1L DUSP19 E2F1 EDN1 EGF EGFR EGR1 EIF2AK3 EIF2S1 ELANE ENDOG EP300 EPO ERBB2 ERBB3 ESR1 ESR2 EZH2 F10 F2 F2R F3 F5 F7 F9 FADD FAF1 FAIM FAIM2 FANCD2 FAS FASLG FASN FCER2 FCMR FGF2 FGFR1 FGFR2 FGFR3 FLT3 FN1 FOS FOXO1 FOXO3 FOXP3 G0S2 GADD45A GADD45B GAPDH GCG GDF15 GDNF GSK3A GSK3B GSN GSTP1 GZMB H2AX HDAC9 HGF HIF1A HIPK2 HLA-DRB1 HMGB1 HMGCR HMOX1 HP HRAS HSP90AA1 HSP90AB1 HSPA1A HSPA4 HSPA5 HSPA8 HSPB1 HTRA2 HTT IAPP ICAM1 IER3 IFI27 IFI6 IFIH1 IFNA1 IFNB1 IFNG IGF1 IGF1R IGF2 IGFBP3 IKBKB IL10 IL13 IL15 IL17A IL18 IL1A IL1B IL2 IL24 IL2RA IL3 IL4 IL4R IL5 IL6 IL7 IL9 INS IRF1 IRF3 IRS1 ITGAL ITGAM ITGAV ITGB1 ITK ITPR1 JAK1 JAK2 JUN KAT5 KIT KITLG KRAS KRT18 LCK LCN2 LEP LGALS3 LMNA LTBR LYN MADD MALT1 MAP2K1 MAP2K4 MAP3K14 MAP3K5 MAP3K7 MAPK1 MAPK10 MAPK14 MAPK3 MAPK8 MAPK9 MAPT MCL1 MDM2 MEF2A MET MKI67 MLKL MMP2 MMP9 MOAP1 MPO MTOR MYC MYCN MYH6 NDUFS4 NFE2L2 NFKB1 NFKB2 NFKBIA NGF NGFR NLRP1 NLRP3 NOL3 NOS1 NOS2 NOS3 NOTCH1 NOX4 NPM1 NR3C1 NR4A1 NRAS NRG1 NRP1 NTRK1 NTRK2 NUMA1 ODC1 OLR1 P2RX7 PAK1 PAK2 PARP1 PAWR PCNA PCSK9 PDCD1 PDPK1 PEA15 PERP PHLPP1 PI3 PIDD1 PIK3C2A PIK3CA PIK3CG PIK3R1 PIM1 PLAUR PLG PLK1 PMAIP1 PML PPARA PPARG PPP1R13B PRDX2 PRF1 PRKAA1 PRKCA PRKCD PRKCI PRKCQ PRKCZ PRKDC PRKN PRNP PROC PRPF8 PSEN1 PTEN PTGS2 PTK2 PTK2B PTPA PTPN11 PTPN13 PTPRC PYCARD RAC1 RAF1 RARA RB1 RB1CC1 RELA RET RFFL RHOA RIPK1 RIPK3 RNF34 ROCK1 RPS6KB1 S100A9 SELL SERPINC1 SERPINE1 SET SFPQ SFRP1 SFRP2 SFTPD SHC1 SIAH1 SIRT1 SIVA1 SKP2 SMAD2 SMAD7 SMPD1 SMPD2 SOCS3 SOD1 SOD2 SP1 SPP1 SPTAN1 SQSTM1 SRC STAT1 STAT3 STAT5B STAT6 STK11 STK3 STK4 SUMO1 SYK TERT TET2 TFPI TGFA TGFB1 TGFBR1 THBS1 TIMP1 TIMP3 TLR2 TLR3 TLR4 TMBIM1 TMBIM4 TNF TNFAIP3 TNFRSF10A TNFRSF10B TNFRSF10C TNFRSF10D TNFRSF11B TNFRSF12A TNFRSF1A TNFRSF1B TNFRSF21 TNFRSF25 TNFRSF8 TNFSF10 TNFSF11 TNFSF12 TNFSF13B TNNI3 TOP1 TP53 TP63 TP73 TRADD TRAF1 TRAF2 TRAF5 TRIAP1 TXN ULK1 UNC5A UNC5B VCAM1 VDAC1 VEGFA VHL VIM WWOX XBP1 XIAP YAP1 YWHAB YWHAE YWHAG YWHAH YWHAQ YWHAZ ZC3H12A

Column: mmc2.xlsx-Entotic_cell_death-id
Caption: Supplementary Table 1. Information about genes related to different kinds of programmed cell death
Genes (18): ATG5 BECN1 CDC42 CDH1 CYBB DIAPH1 EZR GZMB LPAR2 MAP1LC3A MRTFA MTOR RHOA RNF146 RUBCN TNFSF10 TP53 UVRAG

Column: mmc2.xlsx-cuproptosis-id
Caption: Supplementary Table 1. Information about genes related to different kinds of programmed cell death
Genes (17): ATP7A ATP7B CDKN2A DBT DLAT DLD DLST FDX1 GCSH GLS LIAS LIPT1 MTF1 PDHA1 PDHB SLC25A3 SLC31A1

Column: mmc2.xlsx-autophagy-id
Caption: Supplementary Table 1. Information about genes related to different kinds of programmed cell death
Genes (221): AMBRA1 APOL1 ARNT ARSA ARSB ATF4 ATF6 ATG10 ATG101 ATG12 ATG13 ATG14 ATG16L1 ATG16L2 ATG2A ATG2B ATG3 ATG4A ATG4B ATG4C ATG4D ATG5 ATG7 ATG9A ATG9B ATIC BAG1 BAG3 BAK1 BAX BCL2 BCL2L1 BECN1 BID BIRC5 BIRC6 BNIP1 BNIP3 BNIP3L CALCOCO2 CAMKK2 CANX CAPN1 CAPN10 CAPN2 CAPNS1 CASP1 CASP3 CASP4 CASP8 CCL2 CCR2 CD46 CDKN1A CDKN1B CDKN2A CFLAR CHMP2B CHMP4B CLN3 CTSB CTSD CTSL CX3CL1 CXCR4 DAPK1 DAPK2 DDIT3 DIRAS3 DLC1 DNAJB1 DNAJB9 DRAM1 EDEM1 EEF2 EEF2K EGFR EIF2AK2 EIF2AK3 EIF2S1 EIF4EBP1 EIF4G1 ERBB2 ERN1 ERO1A FADD FAS FKBP1A FKBP1B FOS FOXO1 FOXO3 GAA GABARAP GABARAPL1 GABARAPL2 GAPDH GNAI3 GOPC GRID1 GRID2 HDAC1 HDAC6 HGS HIF1A HSP90AB1 HSPA5 HSPA8 HSPB8 IFNG IKBKB IKBKE IL24 IRGM ITGA3 ITGA6 ITGB1 ITGB4 ITPR1 KIF5B KLHL24 LAMP1 LAMP2 MAP1LC3A MAP1LC3B MAP1LC3C MAP2K7 MAPK1 MAPK3 MAPK8 MAPK8IP1 MAPK9 MBTPS2 MLST8 MTMR14 MTOR MYC NAF1 NAMPT NBR1 NCKAP1 NFE2L2 NFKB1 NKX2-3 NLRC4 NPC1 NRG1 NRG2 NRG3 P4HB PARP1 PEA15 PELP1 PEX14 PEX3 PIK3C3 PIK3R4 PINK1 PPP1R15A PRKAB1 PRKAR1A PRKCD PRKCQ PRKN PTEN PTK6 RAB11A RAB1A RAB24 RAB33B RAB5A RAB7A RAC1 RACK1 RAF1 RB1 RB1CC1 RELA RGS19 RHEB RPS6KB1 RPTOR RUBCN SAR1A SERPINA1 SESN2 SH3GLB1 SIRT1 SIRT2 SPHK1 SPNS1 SQSTM1 ST13 STK11 SUPT20H TBK1 TM9SF1 TMEM74 TNFSF10 TP53 TP53INP2 TP63 TP73 TSC1 TSC2 TUSC1 ULK1 ULK2 ULK3 USP10 UVRAG VAMP3 VAMP7 VEGFA VMP1 WDFY3 WDR45 WDR45B WIPI1 WIPI2 ZFYVE1

Column: mmc2.xlsx-Apoptosis_like_morphology-id
Caption: Supplementary Table 1. Information about genes related to different kinds of programmed cell death
Genes (143): ADIPOQ ADRB3 AIFM1 ANKRD36B ANXA1 ANXA5 APAF1 APOL1 APP AR ATOH1 ATP12A ATRIP BAD BAK1 BAX BCL2 BCL2L1 BCL2L10 BCL2L11 BCL2L2 BECN1 BIK BIRC5 CAPN1 CASP1 CASP2 CASP3 CASP6 CASP7 CASP9 CAT CAV1 CCND1 CD4 CD40 CD44 CD47 CDKN1A CHP1 CUL3 CYCS DNAH8 DNASE1 DYNC1I2 EDN1 EDNRB EGFR ENDOG EPO ETS1 F2R FAM111A FAS FDFT1 FDPS GADD45A GLI1 GPR87 GSN GZMA H1-1 H2BC21 H3C15 HERPUD1 HTRA2 IDO1 IL3 JAK2 JAK3 JUN LALBA LEP LINGO1 LTF MAP3K1 MAPK1 MAPK13 MAPK14 MAPK8 MCL1 MDM2 MIOX MKI67 MYC NDE1 NME1 NOS1 NOS2 NOS3 PARP1 PDE5A PDGFD PLA2G4A PLAAT4 PPP3R2 PRDX4 PRDX5 PRDX6 PRKCA PRKCD PRKCE PSIP1 PTCH1 RAF1 RASSF1 REN RPS5 RUNX3 SALL4 SERPINB9 SIRT1 SIRT2 SIRT3 SLC6A3 SNCA SQLE STAT5A STK17B TDRD3 TERF1 TERT TFPT TGM1 THBS1 TLR3 TNF TNFRSF10A TNFRSF10B TNFSF10 TOP3B TP53 TP73 TREX1 TUBA1B TUBA4A TUBB UBE3C USP9X VDAC1 VIM WNK3 XDH

Column: mmc2.xlsx-anoikis-id
Caption: Supplementary Table 1. Information about genes related to different kinds of programmed cell death
Genes (27): AKT1 BCL2 BRMS1 CAV1 CEACAM5 CEACAM6 CHEK2 CRYBA1 DAPK2 E2F1 IKBKG ITGA5 ITGB1 MAP3K7 MCL1 MTOR NOTCH1 NTRK2 PDK4 PIK3CA PTK2 PTRH2 SNAI2 SRC STK11 TLE1 TSC2
